Source: Rummagene, which extracts columns of genes from supplementary tables. Genes are given as human symbols even where the study used another organism, and not in the table's order.

Genes (5): ATP5PF F2 F3 F5 F7
Column: 41598_2024_Article_81251.nxml-Table_2-Footing

Paper: PMC11961593
